Paper: PMC11365412
Source: Rummagene, which extracts columns of genes from supplementary tables. Genes are given as human symbols even where the study used another organism, and not in the table's order.

Column: main.nxml-Table_1-PTP
Genes (5): DUSP22 DUSP4 PTPN11 PTPRE PTPRO

Column: main.nxml-Table_2-PTP
Genes (9): DUSP12 DUSP14 DUSP26 DUSP4 DUSP7 DUSP9 PTPN1 PTPN11 PTPN2
